Paper: PMC3629138 (part 1 of 8)
Source: Rummagene, which extracts columns of genes from supplementary tables. Genes are given as human symbols even where the study used another organism, and not in the table's order.

Column: pone.0061975.s009.xls-List_of_Splicing_Factors-GENE
Caption: was alternatively spliced, respectively 45 at T1, 28 at T2 and 21 at T3 (**Table S8**)  Alternatively Spliced Splicing Factors. (XLS)  Click here for additional data file
Genes (68): ACIN1, AKAP8, CCAR2, CD2BP2, CDC40, CPSF2, CPSF4, CTNNBL1, DDX3X, DDX46, DDX54, DHX16, DHX8, DHX9, EFTUD2, EP400, FIP1L1, FUS, GTF2I, HDAC2, HNRNPDL, HSPA8, IK, ILF2, ILF3, INTS1, KHSRP, MBD5, MOV10, MTREX, NOSIP, NUMA1, NXF1, PARP1, PCBP2, PLRG1, POLR2A, POLR2B, PPIL3, PPM1G, PRKRA, PRP4K, PRPF19, PSIP1, QKI, RBMS1, RPS11, RPS13, RPS8, S100A9, SF3A3, SF3B3, SKIC2, SLU7, SRPK1, SRPK2, SRRM1, SRRM2, TAF15, THOC1, TIA1, TOP1MT, TPR, U2AF1, VIM, XAB2, XRN2, YBX3

Column: pone.0061975.s005.xls-COMMON_RESPONSE-Temporal_Group
Caption: agreement rate between the expression trends of the reported genes with our own study (**Table S4**)  Comparison of Huang et al. 's data with ours. (XLS)  Click here for additional data file
Genes (5): LIPG, LTA, MCAT, MTR, STS

Column: pone.0061975.s004.xls-DEG_T1-Symbol
Caption: transcripts downregulated. At T3 we observed a balance with 49% of downregulation (Table 1, **Table S3**)  Differentially Expressed Genes. (XLS)  Click here for additional data file
Genes (1923): AAAS, AARD, AARS1, AASDHPPT, ABCC3, ABCD3, ABCF3, ABHD10, ABHD11, ABHD15, ABHD18, ABHD8, ABL1, ABRAXAS1, ABTB2, ACAD10, ACAD8, ACAP2, ACOD1, ACOX3, ACSL1, ACSS2, ACTL6A, ACTN4, ACTR3B, ACVR1, ADA, ADAMDEC1, ADAT1, ADCK1, ADCK2, ADGRE1, ADHFE1, ADM, ADO, ADORA2A, ADORA3, ADPRH, ADRA1B, ADSL, AFG3L2, AGAP2, AGAP6, AGGF1, AGO1, AGO4, AGPS, AGTPBP1, AHCTF1, AIFM1, AIM2, AK4, AKAP1, AKAP11, AKAP5, AKR1C4, AKTIP, ALDH3A2, ALDH9A1, ALG14, ALG3, ALKBH3, ALMS1, AMACR, AMIGO2, ANAPC5, ANGEL1, ANGEL2, ANKMY2, ANKRA2, ANKRD44, ANKS1A, ANKZF1, ANLN, ANO5, ANP32B, ANXA3, AP1S1, AP2A2, AP3M1, AP4E1, APAF1, APBB1IP, APEX2, APH1B, APOBEC3A, APOL6, APPBP2, APPL2, AQP9, ARAP1, ARB2A, AREG, ARFGEF2, ARFIP2, ARHGAP1, ARHGAP11A, ARHGAP12, ARHGAP18, ARHGAP19, ARHGAP35, ARHGEF12, ARHGEF18, ARHGEF3, ARHGEF40, ARHGEF6, ARHGEF9, ARID1A, ARID4A, ARL3, ARL5A, ARL5B, ARRDC1, ARV1, ASB13, ASF1A, ASH1L, ASH2L, ASXL2, ATAD2, ATAD2B, ATE1, ATF1, ATF7, ATF7IP, ATG16L1, ATG2B, ATG4B, ATG4C, ATG9A, ATM, ATMIN, ATOSA, ATP6V0A1, ATPAF2, ATPSCKMT, ATRIP, ATXN2, ATXN7L1, ATXN7L3, AUH, AURKA, B3GAT2, B4GALT1, B4GALT5, BAALC, BAG4, BAHD1, BAP1, BASP1, BAZ1B, BCKDK, BCL2A1, BCL2L1, BCL2L14, BCL7A, BCL9, BCS1L, BHLHE22, BHLHE41, BICD2, BIRC2, BIRC3, BLOC1S2, BLTP2, BLZF1, BMAL1, BMI1, BMP4, BPNT1, BRCC3, BRD8, BRF1, BRI3BP, BRPF1, BRWD1, BTBD1, BTBD3, C11orf21, C16orf86, C17orf58, C1orf21, C2CD2, C2CD5, C2orf66, C4B, C6orf136, C9, C9orf153, C9orf72, C9orf78, C9orf85, CA5B, CABIN1, CALHM2, CALML4, CAMK1G, CAMK2G, CAMKK1, CAPN3, CAPN7, CAPNS2, CAPRIN2, CARD6, CARD9, CASD1, CASP2, CASP5, CASP6, CASP9, CASS4, CBL, CBX5, CCAR1, CCDC142, CCDC69, CCDC7, CCDC91, CCL1, CCL15, CCL20, CCL3, CCL3L1, CCL3L3, CCL4, CCL4L1, CCL4L2, CCL5, CCL8, CCNB2, CCNE1, CCNG2, CCNH, CCNQ, CCNY, CCR1, CCR7, CCRL2, CCSAP, CCSER1, CD180, CD200R1, CD2BP2, CD33, CD38, CD44, CD80, CDC123, CDC40, CDC42EP3, CDC6, CDCA4, CDCA7L, CDCP1, CDK10, CDK13, CDK19, CDK8, CDKL5, CDKN2A, CDKN2AIP, CEBPA, CEBPE, CEBPG, CEMIP, CENPC, CENPM, CENPN, CEP192, CEP41, CEP44, CEP63, CEP78, CEP83, CEPT1, CERK, CES2, CFAP20, CFAP298, CFAP70, CFB, CFLAR, CHD1, CHD8, CHKA, CHST12, CIAO2A, CIITA, CILK1, CIPC, CISH, CKAP2, CKAP5, CLCF1, CLEC2D, CLEC4E, CLEC5A, CLIP4, CLNS1A, CLP1, CLPB, CLPX, CMAS, CMPK2, CNBP, CNKSR3, CNOT11, CNOT7, CNOT8, COA4, COA7, COA8, COBLL1, COG1, COG2, COG4, COG7, COG8, COLGALT1, COPS3, COQ9, CORO1A, COX15, CPNE8, CPOX, CPPED1, CPSF1, CPSF4, CPSF4L, CPT2, CRAMP1, CRIPT, CRLS1, CRTC3, CRYZL1, CSAG2, CSF2, CSF3, CSNK1E, CSNK2A1, CSRP2, CSTF1, CTCF, CTDSP1, CTDSPL, CTDSPL2, CTHRC1, CTNNAL1, CTNS, CTR9, CTSC, CTTNBP2, CUTC, CXCL1, CXCL10, CXCL11, CXCL2, CXCL3, CXCL8, CXCL9, CXCR1, CXXC1, CYB561D1, CYB5R2, CYBC1, CYP27B1, CYP2R1, CYP7B1, CYREN, CYRIA, CZIB, DAAM1, DAB2, DAGLB, DALRD3, DAPP1, DBF4, DBR1, DBT, DCAF12, DCAF5, DCAF7, DCPH1, DCTPP1, DCUN1D2, DCUN1D4, DCUN1D5, DDI2, DDIAS, DDIT4, DDX11, DDX20, DDX42, DDX60, DDX60L, DEF8, DELE1, DENND10, DENND4A, DENND4C, DENND5A, DEPTOR, DGCR2, DGKZ, DGLUCY, DHRS13, DHX29, DHX32, DHX33, DHX35, DHX40, DHX57, DHX58, DHX8, DIS3L, DKC1, DLG1, DMAC2, DMAP1, DNAJB2, DNAJC11, DNAJC16, DNAJC30, DNAJC6, DNMBP, DNMT1, DNTTIP1, DOCK10, DOCK11, DOCK4, DOK1, DOK2, DPH6, DPM2, DPYS, DR1, DRAM1, DSN1, DTL, DTNBP1, DUSP18, DUSP5, DUSP6, DUSP7, DYNLL1, DYRK2, DZIP3, EAPP, EBI3, ECI2, EDEM2, EDN1, EEF1E1, EEF2KMT, EEFSEC, EEIG2, EFNA4, EGLN1, EGR2, EHD1, EHMT2, EIF2AK1, EIF2AK2, EIF2AK4, EIF2B2, EIF3G, EIF4EBP1, EIF4EBP2, EIF4ENIF1, ELAC2, ELAVL2, ELMOD3, ELOF1, ELOVL1, ELOVL7, ELP3, ELP4, EMC8, ENTR1, EPN2, EPOP, ERCC2, ERCC3, ERCC4, ERCC5, ERCC6, ERCC6L2, ERCC8, EREG, ERI1, ERLIN1, ERRFI1, ESCO1, ESS2, ETS2, ETV3L, ETV7, EVI2B, EVI5, EVI5L, EXOC6, EXOSC2, EXT1, EZH2, F3, F8, FAABTP, FAM110A, FAM117A, FAM186B, FAM193B, FAM199X, FAM217B, FAM219B, FAM76A, FAM78A, FAN1, FANCA, FANCG, FANCM, FAR1, FBXL20, FBXO21, FBXO25, FBXO3, FBXO31, FBXO45, FBXW2, FBXW8, FCHO1, FCHO2, FDFT1, FECH, FFAR2, FFAR4, FGD4, FGD5, FHL3, FIG4, FIP1L1, FIRRM, FJX1, FKBP15, FLAD1, FLI1, FNBP1L, FOCAD, FOXJ2, FOXJ3, FOXK1, FOXK2, FOXN2, FOXN3, FOXQ1, FRMD4A, FRMD7, FSD1L, FST, FXN, FXYD6, FYB1, FYB2, FZD2, FZD3, GABPA, GADD45A, GALNT3, GAN, GANC, GAPVD1, GARIN5A, GARRE1, GAS2L1, GASK1B, GATAD1, GATAD2B, GATB, GATD1, GATD3, GBA2, GBP2, GBP3, GBP4, GBP5, GBP7, GCH1, GCKR, GCN1, GCNT1, GCNT4, GCOM1, GDE1, GDNF, GET1, GFOD1, GFRA2, GGA2, GGA3, GGPS1, GID4, GID8, GIT1, GIT2, GJB2, GLCE, GLG1, GLRX2, GLRX5, GLT8D1, GMCL1, GMCL2, GMPS, GNA11, GNG2, GNL1, GNPDA2, GOLPH3L, GORASP1, GOT1, GOT2, GP1BA, GPAA1, GPATCH11, GPATCH8, GPBP1, GPBP1L1, GPC3, GPD1L, GPER1, GPHN, GPR146, GPR157, GPR21, GPR31, GPR34, GRAMD1A, GRAMD2B, GRAP, GRB10, GREB1L, GREM1, GRK6, GRPEL1, GSE1, GSKIP, GTF2I, GTF3C1, GTF3C2, GTF3C5, GTPBP1, GTPBP8, GUCY1A1, GUCY1B1, GXYLT1, GZF1, GZMB, H1-4, H2AC7, H3C11, H4C16, HACD2, HAPLN3, HAVCR2, HCCS, HDAC3, HDAC5, HEATR3, HEATR5A, HECTD1, HECTD3, HELZ, HERC1, HERC5, HERC6, HES1, HES4, HGH1, HHEX, HIF1AN, HILPDA, HIPK1, HIVEP1, HIVEP2, HIVEP3, HLA-DOB, HMBS, HMGB3, HMGCL, HMGN2, HMOX2, HNRNPUL1, HOMER1, HOMER2, HOOK3, HPS4, HRH4, HS3ST3B1, HS6ST2, HSF2, HSPA14, HTR2C, HVCN1, HYAL2, HYCC1, ICAM1, ICMT, ICOS, IDO1, IDO2, IFFO1, IFI27, IFI35, IFI44, IFI44L, IFIH1, IFIT1, IFIT2, IFIT3, IFIT5, IFITM1, IFITM3, IFNB1, IFNG, IFNGR1, IFNL1, IFNL2, IFNL3, IFT38, IFT46, IFT52, IFT56, IFTAP, IGF1R, IK, IKZF5, IL10, IL12A, IL12B, IL13, IL15, IL15RA, IL16, IL18RAP, IL1A, IL1B, IL23A, IL27, IL27RA, IL2RA, IL36G, IL36RN, IL6, IL7R, IMP3, IMPACT, IMPDH2, INCA1, INCENP, ING1, ING4, INHBA, INIP, INO80E, INPP5B, INPP5D, INPP5F, INPPL1, INSYN2A, INTS10, INTS3, INTS4, INTS8, INTS9, IPO8, IPO9, IRAG2, IRAK2, IRAK4, IRF1, IRF2BP2, IRF5, IRF7, IRF8, IRS1, ISG15, ISG20, ISG20L2, ITGA11, ITGB8, ITPRID2, ITPRIPL1, ITSN1, IVD, JKAMP, JMY, KANK1, KAT6B, KAT7, KAT8, KCNA3, KCNE3, KCNJ2, KCNK6, KCTD18, KCTD2, KCTD7, KDM3A, KDM3B, KDM4A, KIAA0232, KIAA0513, KIAA0586, KIAA1143, KIAA2013, KIF11, KIF16B, KIR3DL2, KLF16, KLF7, KLHDC2, KLHDC3, KLHL15, KLHL18, KLHL20, KLHL24, KLHL8, KMO, KMT5A, KNOP1, KNTC1, KRTAP19-5, KRTAP23-1, KTI12, KYNU, L3MBTL2, LAMA2, LAMA3, LAMP3, LAMTOR1, LARP1, LARP7, LASP1, LBR, LCP2, LDB1, LDLRAD3, LDLRAP1, LGALS16, LGALSL, LIF, LIFR, LILRA5, LILRB2, LIMK1, LIMS3, LIX1L, LMBR1L, LMBRD1, LNPEP, LPAR1, LRP12, LRRC25, LRRC27, LRRC32, LRRC37A3, LRRC8B, LRRC8D, LRRK2, LSM1, LTA, LTB4R, LTBR, LTN1, LTV1, LUC7L2, LUZP1, LZTFL1, MACC1, MACROH2A1, MADD, MALSU1, MAML2, MAMLD1, MAN1A2, MAN1B1, MAN1C1, MANBA, MAP1A, MAP2K5, MAP2K6, MAP3K1, MAP3K3, MAP4K4, MAPK14, MAPKAPK3, MARF1, MARS2, MARVELD1, MAST3, MASTL, MAZ, MBD4, MBNL2, MBTD1, MCM3AP, MCM6, MCM7, MCM9, MCOLN2, MCPH1, MCTP2, MEAF6, MED23, MED31, MED8, MEF2D, MEFV, MEN1, MERTK, METAP1, METTL14, METTL15, METTL16, METTL23, METTL5, MEX3B, MFF, MFHAS1, MFNG, MFSD2A, MGA, MGAM, MICAL2, MICALL1, MID1IP1, MID2, MIF4GD, MINDY2, MINPP1, MIS18A, MIS18BP1, MKKS, MKRN2, MLYCD, MMP20, MMP7, MMS22L, MOCS2, MOGS, MPHOSPH10, MPRIP, MPV17L2, MPZ, MRFAP1, MRM2, MRPL10, MRPL16, MRPL2, MRPL34, MRPL37, MRPL4, MRPL49, MRPL57, MRPL58, MRPL9, MRPS12, MRPS2, MRPS23, MRPS30, MRPS7, MRRF, MRTFB, MRTO4, MS4A2, MS4A4E, MS4A7, MSANTD4, MSH3, MSL1, MSL3, MSX1, MTA1, MTA2, MTARC1, MTCL2, MTDH, MTF2, MTFMT, MTFR1L, MTFR2, MTHFD1, MTHFR, MTMR1, MTMR10, MTMR12, MTPAP, MTRF1, MX1, MX2, MYO10, MYO1A, MYORG, N4BP2L1, NAA16, NAA35, NAA40, NAE1, NAF1, NAGPA, NAIP, NAMPT, NARS2, NAT9, NBR1, NCAPD2, NCKAP1L, NCOR1, NDC1, NDP, NDRG2, NDUFA5, NDUFAF6, NDUFB10, NDUFB4, NDUFS3, NDUFV3, NEDD4L, NEK9, NELFB, NET1, NEURL3, NFATC3, NFE2L1, NFKB1, NFKB2, NFKBIZ, NFRKB, NFS1, NFXL1, NFYB, NGLY1, NHLRC2, NHLRC3, NINJ1, NIPA1, NIPAL2, NIPBL, NISCH, NLK, NLRC4, NLRP2, NMD3, NMNAT3, NOCT, NOL6, NPAT, NPRL3, NR2C1, NR4A3, NRBF2, NRG4, NRP2, NSD1, NSF, NSL1, NT5C3A, NT5DC1, NT5DC2, NTMT1, NUAK1, NUDT21, NUDT22, NUDT6, NUDT9, NUFIP2, NUP155, NUP37, NUP85, NXN, NXPE3, NXPH3, OAS2, OASL, OCLN, OPTN, OR10H5, OR2T6, OR6A2, ORAI3, ORC2, ORC4, ORC5, ORC6, ORMDL3, OSBPL11, OTUB1, OTUD6B, OTULINL, OXA1L, OXGR1, OXR1, P2RX4, P2RX7, P2RY1, P2RY11, P2RY14, P3H1, PAAF1, PABIR1, PAGR1, PAK1, PALD1, PALM2AKAP2, PANX1, PAQR3, PAQR4, PARD3, PARG, PARN, PARP1, PARP14, PARP16, PARP2, PARPBP, PATL2, PATZ1, PBX3, PCCA, PCDH9, PCGF1, PCID2, PCMTD2, PCTP, PDCD4, PDCD7, PDE1B, PDE4B, PDE4DIP, PDGFB, PDGFRL, PDHB, PDK2, PDLIM2, PDPR, PDS5A, PDS5B, PDSS1, PDSS2, PDZD8, PELI1, PEX5, PFKFB3, PGAP1, PGP, PGRMC2, PHACTR1, PHAF1, PHETA1, PHF10, PHF12, PHF19, PHF21A, PHF23, PHF6, PHF7, PHKB, PHKG2, PHLDB1, PHTF1, PI4K2B, PIAS1, PIAS2, PIAS3, PICK1, PIGF, PIGS, PIK3C2A, PIK3CD, PIK3CG, PIK3R1, PIK3R4, PIKFYVE, PIM1, PIP4K2A, PIP4K2B, PIP4K2C, PIP4P1, PIP4P2, PISD, PITHD1, PKIB, PLA1A, PLA2G15, PLA2G4C, PLAT, PLAU, PLAUR, PLEKHA2, PLEKHF2, PLK1, PLPP6, PLS3, PLSCR1, PLXNB2, PLXNC1, PLXND1, PMAIP1, PMS1, PMS2, PNPLA6, POFUT3, POGK, POLA1, POLA2, POLD3, POLDIP2, POLE3, POLR1E, POLR2B, POLR2C, POLR2D, POLR2H, POLR3B, POMK, POMT2, POPDC2, PPIE, PPIL1, PPIL2, PPIL3, PPIL4, PPM1A, PPM1G, PPM1K, PPM1L, PPM1M, PPME1, PPP1CC, PPP1R12B, PPP1R21, PPP1R26, PPP2R5A, PPP2R5C, PPP2R5D, PPP2R5E, PPP5C, PPP6R1, PRDM8, PREB, PRKACA, PRKACB, PRKAR2B, PRKDC, PRMT5, PRODH, PROSER1, PROSER3, PROZ, PRPF19, PRPF4, PRPSAP1, PRPSAP2, PRR11, PRSS23, PRXL2B, PSD3, PSD4, PSIP1, PSMD5, PSMG3, PTAFR, PTDSS1, PTGER3, PTGER4, PTGES2, PTGFRN, PTGR1, PTGR3, PTGS1, PTGS2, PTK2B, PTP4A1, PTPA, PTPMT1, PTPN6, PTPN7, PTPN9, PTPRE, PTPRO, PTTG2, PTX3, PUDP, PUS7L, PWP2, PXK, PXMP4, PXN, PYCR2, QNG1, QRICH1, QSER1, RAB11FIP2, RAB11FIP4, RAB12, RAB14, RAB15, RAB28, RAB34, RAB40C, RAB4A, RABGAP1, RABL6, RAD17, RAD50, RAD52, RAD54L2, RAE1, RALGAPA1, RANBP3L, RANBP6, RANBP9, RAP2C, RAPGEF2, RARA, RASA1, RASL11A, RASSF1, RBL1, RBM26, RBMS2, RBPJ, RBSN, RCBTB1, RCHY1, REEP4, REL, RELL2, RELT, RETREG1, RETREG2, RETREG3, REV1, REV3L, RFC3, RFC4, RFK, RFT1, RFWD3, RFX7, RFX8, RFXAP, RGL1, RGP1, RGS1, RGS14, RGS16, RGS18, RGS19, RHCG, RHNO1, RHOBTB2, RHOT1, RIC1, RIGI, RIN3, RIOX2, RIPK1, RIPK2, RIPOR1, RMDN2, RMND1, RMND5B, RNASEL, RND1, RNF125, RNF126, RNF144B, RNF168, RNF19A, RNF213, RNF217, RNF220, RNF26, RNF38, RNF41, RNF6, RNF7, RNF8, RNGTT, RNMT, ROGDI, RP9, RPA1, RPP25, RPP30, RPRD2, RPS6KC1, RRP12, RRP1B, RRS1, RSAD1, RSAD2, RUFY1, RUMY4, RXRA, RYK, S1PR2, SACM1L, SAE1, SAP130, SART3, SASH3, SC5D, SCAI, SCAMP1, SCAMP2, SCIMP, SCIN, SCN3A, SCN9A, SCOC, SCRN1, SDC4, SEC16A, SEC24D, SEH1L, SELPLG, SEMA3D, SEPHS1, SERPINA1, SERPINB1, SERPINB2, SERPINB7, SERPINB9, SET, SETD2, SETD7, SETDB1, SF3A3, SFXN1, SGPP2, SH3BP1, SHCBP1, SHPK, SHPRH, SIAH2, SIK2, SIN3A, SIPA1, SIRAL1, SIRPB2, SKP2, SLAMF1, SLAMF7, SLAMF8, SLBP, SLC12A4, SLC19A1, SLC1A3, SLC1A5, SLC20A1, SLC22A2, SLC22A5, SLC25A17, SLC25A19, SLC25A20, SLC25A29, SLC25A30, SLC25A36, SLC25A40, SLC25A43, SLC27A1, SLC27A3, SLC29A3, SLC2A6, SLC2A8, SLC30A4, SLC35A1, SLC35A5, SLC35B4, SLC35C1, SLC35D4, SLC35E1, SLC36A1, SLC38A12, SLC38A7, SLC38A9, SLC39A10, SLC39A8, SLC46A3, SLC49A4, SLC60A2, SLC61A1, SLC6A12, SLC7A2, SLC7A5, SLC7A6, SLC7A6OS, SLC9A6, SLCO2B1, SLCO4A1, SLF1, SLF2, SLFN11, SMAD2, SMAD5, SMARCA2, SMARCAD1, SMARCAL1, SMARCC2, SMARCD2, SMARCE1, SMC2, SMC3, SMG6, SMG8, SMIM15, SMN1, SMPD2, SNAI1, SNAPC2, SNRNP40, SNRPA, SNX10, SNX12, SNX17, SNX2, SNX29, SNX30, SNX33, SNX5, SNX8, SOCS3, SOCS4, SOCS5, SOCS7, SOD2, SOS2, SP1, SP110, SP140, SP3, SPAG5, SPAG9, SPAST, SPATS2, SPECC1, SPINT1, SPOP, SPOPL, SPPL3, SPRED2, SPRY1, SPSB1, SRBD1, SRC, SREBF1, SRRD, SRSF9, SSH2, SSRP1, ST14, ST6GAL1, ST6GAL2, ST6GALNAC4, ST8SIA6, STAM, STARD3, STARD5, STARD7, STAT4, STAT5A, STEAP1, STIM2, STIP1, STK11, STK11IP, STK38, STN1, STRADA, STRADB, STRIP2, STRN, STX11, STX7, STXBP2, SUCLA2, SUCNR1, SUDS3, SUFU, SULF2, SUPT16H, SYK, SYNJ1, SYNRG, SYT17, TAB1, TAC3, TACC3, TACO1, TADA2B, TADA3, TAL1, TANGO2, TANGO6, TAOK2, TAP1, TARBP2, TAS2R14, TAS2R31, TASOR, TATDN3, TBC1D14, TBC1D25, TBCK, TBP, TCAF1, TCEAL1, TCEAL8, TCF20, TCP11L1, TCTN3, TDP1, TDRD7, TDRKH, TEDC1, TERF2, TESK1, TEX14, TEX2, TEX261, TFB1M, TFB2M, TFCP2, TGFBR1, TGFBR2, TGFBRAP1, THADA, THAP11, THAP12, THAP6, THEMIS2, THOC1, THOC3, THOC5, THUMPD3, THYN1, TIGAR, TIMM21, TIMM22, TIMM9, TIPE2, TK2, TLR1, TLR3, TM6SF1, TMCC2, TMEM102, TMEM106B, TMEM130, TMEM164, TMEM168, TMEM170B, TMEM183A, TMEM203, TMEM209, TMEM216, TMEM217, TMEM42, TMEM45B, TMEM64, TMEM68, TMEM69, TMEM97, TMLHE, TMPO, TMPRSS13, TMT1A, TMTC3, TMUB1, TNC, TNF, TNFAIP2, TNFAIP3, TNFAIP6, TNFAIP8, TNFRSF11A, TNFRSF4, TNFRSF9, TNFSF10, TNFSF13B, TNFSF15, TNFSF18, TNFSF8, TNFSF9, TNIP1, TNIP2, TNIP3, TNRC18, TNRC6A, TNRC6B, TOB1, TOE1, TOP3A, TOPBP1, TOR1A, TP53, TP53RK, TPRG1L, TPRN, TPX2, TRAF1, TRAM2, TRAPPC8, TRDN, TRERF1, TRIM25, TRIM27, TRIM31, TRIM37, TRIM68, TRIM69, TRIP10, TRMO, TRPA1, TRRAP, TRUB1, TRUB2, TSC1, TSLP, TSN, TSR3, TST, TTC3, TTC31, TTC32, TTC7A, TTC9C, TTLL12, TTLL4, TTYH2, TUBB2A, TUBGCP3, TUBGCP4, TUBGCP5, TULP3, TWF2, TXNDC15, TXNIP, TYW1, TYW1B, UAP1L1, UBA3, UBA5, UBAC1, UBAP2L, UBE2G1, UBE2W, UBE4B, UBL4A, UBN1, UBOX5, UBR5, UBTF, UBXN2B, UFL1, UHRF1, UMPS, UNC119, UNC119B, UNC13D, UNC5C, UNG, UPF2, UQCC1, URI1, USP10, USP12, USP18, USP22, USP28, USP32, USP4, USP48, USP8, USPL1, UST, UTP11, UTP14A, UTP4, UVRAG, VASH1, VAV3, VCAN, VCL, VDAC3, VEGFC, VIPAS39, VPS11, VPS26B, VPS45, VSIR, VWA8, VWC2, WARS1, WDHD1, WDPCP, WDR37, WDR73, WDR77, WDR81, WDR82, WDR91, WEE1, WHR1, WIPF1, WIPI1, WIPI2, WRN, WSCD1, WTAP, WWP1, XAF1, XBP1, XPA, XPO1, XPO4, XPO7, XPOT, XRN1, YARS2, YDJC, YEATS4, YLPM1, YPEL2, YTHDF1, YTHDF2, YWHAH, ZBED5, ZBTB1, ZBTB14, ZBTB37, ZBTB4, ZBTB43, ZBTB44, ZBTB48, ZBTB7B, ZC3H12C, ZC3H14, ZC3H8, ZC3HAV1, ZC3HAV1L, ZCCHC2, ZCCHC7, ZCCHC9, ZDHHC7, ZFAND1, ZFAND2B, ZFAND5, ZFAT, ZFP30, ZFP41, ZFP64, ZFP69, ZFYVE19, ZHX2, ZMAT3, ZMYM1, ZMYM2, ZMYM3, ZMYM6, ZMYND19, ZMYND8, ZNF106, ZNF146, ZNF175, ZNF181, ZNF182, ZNF211, ZNF217, ZNF26, ZNF266, ZNF268, ZNF317, ZNF318, ZNF35, ZNF384, ZNF41, ZNF439, ZNF473, ZNF484, ZNF511, ZNF528, ZNF544, ZNF559, ZNF564, ZNF57, ZNF571, ZNF577, ZNF584, ZNF609, ZNF629, ZNF630, ZNF641, ZNF652, ZNF664, ZNF689, ZNF700, ZNF701, ZNF718, ZNF736, ZNF740, ZNF768, ZNF777, ZNF791, ZNF8, ZNF808, ZNF816, ZNFX1, ZNHIT3, ZW10, ZXDC, ZYG11B
